Paper: PMC6680887
Gene lists read by software from the paper's tables and supplementary files (Rummagene). Names were converted to human gene symbols, whatever the organism studied; row order is not kept.

Column: microorganisms-07-00191.nxml--Genes_Alternate_Name_or_Function_Homolog
Caption: complexs, FANCM, and FANCM accessory factors MHF1 and MHF2, were identified in dinoflagellates transcriptomes (**Table 9**)  Predicted dinoflagellate orthologues predicted in interstrand crosslinks repairC. cohniiFANCAFANCBFANCCFANCEFANCFFANCGFANCLFANCMMHF1MHF2SNM1SNM1B
Genes (19): BRCA2, RAD51D, SPO11, SLX4, RAD52, RAD54B, RMI2, MUS81, RAD51B, MRE11, RMI1, XRCC2, RAD50, RAD51C, RAD54L, XRCC3, DMC1, RAD51, DNA2

Column: microorganisms-07-00191.nxml--Genes
Genes (11): FANCF, FANCC, FANCG, FANCB, FANCM, DCLRE1B, FANCL, DCLRE1A, FANCA, CENPX, FANCE
